Source: Rummagene, which extracts columns of genes from supplementary tables. Genes are given as human symbols even where the study used another organism, and not in the table's order.

Genes (14): ACTB, CCL2, CCR2, CREB1, CXCL10, GAPDH, GFAP, IL18, IL6, MT-CO2, PTGES, SOCS3, TLR4, TNF
Column: v1.xml-Table_1-Gene

Genes (12): CCL2, CCR2, CREB1, CXCL10, GFAP, IL18, IL6, MT-CO2, NOS2, PTGES, SOCS3, TLR4
Column: v1.xml-Table_2-Gene

Paper: PMC5352157
